Paper: PMC7832875
Gene lists read by software from the paper's tables and supplementary files (Rummagene). Names were converted to human gene symbols, whatever the organism studied; row order is not kept.

Column: ijms-22-00938.nxml--Target_Gene_Pathway
Caption: in ovarian granulosa cell proliferation and apoptosis in various mammalian species are summarized in **Table 1**  Expression and regulation of miRNAs in the granulosa cells with known target genes in relation to PCOSIL8, SYT1, IRS2LATS1Klotho-associated signalingCDKN1AHMGB1HMGA2, Ctbp1IRS1PDCD4Estrogen receptor 1PTX3, Smad4RAB5B, E2F1, SF-1RUNX2RBMS1Notch3, MAPK3, IGF1MAP3K8
Genes (8): LATS1 IRS1 MAP3K8 RUNX2 CDKN1A PDCD4 HMGB1 RBMS1
